Paper: PMC4449495
Gene lists read by software from the paper's tables and supplementary files (Rummagene). Names were converted to human gene symbols, whatever the organism studied; row order is not kept.

Column: IJPH-43-1468.nxml--Genes
Caption: to find the answer and now several genes for mood and emotional characteristics identified (**Table 1**)  Genes related to mood and emotional characteristics (8)DRD2ANNKI5HT2AOPRK1 (kappa-opioid receptor)OPRM1 (mu-opioid receptor)COMTSLC6A3HTR3BNOS3PPARGCHREBPFTOTNF alphaPEMTMANEALEPTIN-OBMAO-AADIPOQSTSVDRDBIGABRA6GABRB3MTHFRMLXIPL (CARBOHYDRATE BINDING ELEMENT)VEGFDRD4VMAT2CLOCKMELATONINOREXIN
Genes (22): ADIPOQ, CLOCK, COMT, DBI, DRD2, DRD4, FTO, GABRA6, GABRB3, HTR3B, MANEA, MAOA, MLXIPL, MTHFR, NOS3, PEMT, PPARG, SLC18A2, SLC6A3, STS, VDR, VEGFA
